Paper: PMC9646708
Source: Rummagene, which extracts columns of genes from supplementary tables. Genes are given as human symbols even where the study used another organism, and not in the table's order.

Column: 41419_2022_5393_MOESM6_ESM.xlsx-Sheet1-Supplementary_Table_4_The_forward_and_reverse_primers_for_qRT-PCR
Caption: and lncRNA, the PCR system was 20 μL, and the following procedures were performed: **4**  Supplementary Table 4. The forward and reverse primers for qRT-PCR
Genes (18): MAP2K3, JUN, PTGS2, LIF, CCL2, RPS6KA5, IL6, TNFAIP3, CXCL2, MAP2K6, VPS11, IL1B, GAPDH, MMP3, CTHRC1, PIK3R2, FAS, MMP14
